Paper: PMC12528370
Source: Rummagene, which extracts columns of genes from supplementary tables. Genes are given as human symbols even where the study used another organism, and not in the table's order.

Column: 41413_2025_470_MOESM1_ESM.docx-1-Gene
Genes (5): ACAN, ADAMTS5, COL2A1, GAPDH, MMP13
